Source: Rummagene, which extracts columns of genes from supplementary tables. Genes are given as human symbols even where the study used another organism, and not in the table's order.

Genes (11): MX2, ALG13, TNFAIP8, CLDN3, PPP1R9A, DDX3Y, C1orf116, GBP5, HNRNPU, TMPRSS2, HNRNPA2B1
Column: genes-14-02169.nxml--Gene
Caption: whose original expression was not differentially expressed in the respective datasets, as shown in **Table 1**  Two types of dark biomarkers were detected in the three lung cancer datasets. There are “Strong” and “Weak” dark biomarkers indicated in the column “Type”. The next two columns, “Feature” and “Gene”, give the transcriptomic ID and gene symbol of the detected dark biomarkers. The three columns dbB/dbC/dbD indicate whether the feature satisfy the definition of a dark biomarker in datasets B/C/D, respectively. If the feature is a dark biomarker in a dataset, the corresponding column gives a value of 1. The three columns PCC-B/PCC-C/PCC-D indicate the PCC values in datasets B/C/D, respectivelyGBP5TNFAIP8C1orf116HNRNPU-AS1HNRNPA2B1CLDN3PPP1R9AMX2TMPRSS2ALG13DDX3Y

Paper: PMC10742656
